Gene lists read by software from the paper's tables and supplementary files (Rummagene). Names were converted to human gene symbols, whatever the organism studied; row order is not kept.

Genes (62): AMIGO2 CAV1 CAV2 CAVIN1 CD44 CD59 CDK6 COL17A1 CST6 DCBLD2 F3 FLNA FLNB FN1 FSTL3 G0S2 GPC1 IGFL1 ITGA3 ITGA6 ITGB4 ITGB6 JUP KRT17 KRT18 KRT19 KRT5 KRT6A KRT7 KRT8 KRT80 KRT81 KRT86 LAMA3 LAMB3 LAMC2 MMP7 MT2A MXRA5 NNMT PCSK1N PDGFB PERP PLAAT4 PLAU PLEC PMEPA1 PRSS23 S100A10 S100A2 SEMA3C SERPINE1 SLC2A1 SNCG SPATS2L TGFBI TGM2 THBS1 TNFRSF12A TNFSF10 TXNIP WNT11
Column: 42003_2026_10571_MOESM4_ESM.xlsx-PM_signature-PM_signature

Genes (33): AKAP12 ALDOB APOL1 AREG B4GALT1 C3 CD274 CD276 CD59 CDH1 CLDN18 COL6A1 CTSD ECM1 FSTL3 HK2 IDO1 IGFBP1 IL32 LAMA3 LAMC2 MSLN NECTIN2 PVR RHOF SAT1 SDC4 SPP1 TIMP1 TIMP2 TSPAN1 VSIR VTCN1
Column: 42003_2026_10571_MOESM4_ESM.xlsx-Ascites_signature-Ascites_signature

Paper: PMC13683352
